Paper: PMC6494844
Gene lists read by software from the paper's tables and supplementary files (Rummagene). Names were converted to human gene symbols, whatever the organism studied; row order is not kept.

Column: 41419_2019_Article_1595.nxml--Gene
Caption: Green PCR Master Mix (TaKaRa Bio, Shiga, Japan). Primer sequences are listed in Table **1**  Sequence of PCR primers used in this studyCD133CD44ABCG2KLF4SOX2NANOGOCT4PRMT1EPCAMCXCR4c-MYCβ-cateninFZD10RAC3DLL3EGFL7CCND1LGR5RUNX2NOTCH1NOTCH2JAGGED1HEY-1HES-1
Genes (20): RAC3, KLF4, DLL3, PROM1, EPCAM, RUNX2, NANOG, ABCG2, HES1, CD44, FZD10, CXCR4, CCND1, POU5F1, SOX2, LGR5, NOTCH2, PRMT1, NOTCH1, EGFL7
